Source: Rummagene, which extracts columns of genes from supplementary tables. Genes are given as human symbols even where the study used another organism, and not in the table's order.

Genes (9): CCDC134, CCL7, CDCP1, CXCL17, MLN, MRC1, NOS3, P4HB, TNFRSF6B
Column: jitc-13-12-s010.docx-9-Protein

Paper: PMC12719888
